Paper: PMC3572070
Source: Rummagene, which extracts columns of genes from supplementary tables. Genes are given as human symbols even where the study used another organism, and not in the table's order.

Column: pone.0056389.s003.doc-0-Unnamed_1
Caption: and 816 genes differentially expressed between PD and Uremic groups (Figure 2A). Tables S2, **S3**  Genes differentially expressed in EPS tissue vs. Uremic tissue. A. The 50 gene products most highly upregulated in EPS tissue as compared to Uremic tissue. B. The 50 most downregulated gene products in EPS tissue as compared to Uremic tissue.(DOC)  Click here for additional data file
Genes (92): ABCA8, ACTA2, ADAM12, ADH1B, ADIPOQ, ADIRF, AIFM2, AKR1C1, AKR1C2, ALCAM, ALDH2, ALDH3A2, ANTXR1, APCDD1, ASPH, BASP1, BGN, BTNL9, CALU, CAV2, CCN1, CD36, CDH11, CDKN2B, CES1, CFD, CIDEC, CLEC11A, COL11A1, COL1A1, COL1A2, COL3A1, COL5A1, COL5A2, COL8A1, COMP, CTHRC1, CXCR4, DGAT2, DKK3, EBF1, EDIL3, EGR1, FABP4, FAP, FHL1, FN1, FNDC1, G0S2, GCOM1, GHR, GPAM, INHBA, ITGBL1, KLHL31, LEP, LMO7, LPL, MGST1, MMD, MMP2, MTARC1, MXRA5, NQO1, PCK1, PCOLCE2, PDLIM3, PDLIM5, PDPN, PLIN1, PLIN4, PPP2R1B, RBP4, RUNX2, SCD, SERPINE1, SERPINE2, SFRP2, SFRP4, SLC12A8, SLC16A7, SORBS1, SPTBN1, SULF1, SULF2, THBS1, THRSP, THY1, TNFRSF21, VCAN, VEGFD, VMP1

Column: pone.0056389.s004.doc-0-Unnamed_1
Caption: 816 genes differentially expressed between PD and Uremic groups (Figure 2A). Tables S2, S3, **S4**  Genes differentially expressed in PD tissue vs. Uremic tissue. A. The 50 gene products most highly upregulated in PD tissue as compared to Uremic tissue. B. All gene products downregulated with corrected FC>2.0 in PD tissue compared to Uremic tissue.(DOC)  Click here for additional data file
Genes (71): ACSL1, ADAM9, ADIPOQ, AKR1C1, AKR1C2, ANKRD40, APCDD1, APOL6, ASPH, ATP5MC3, BASP1, BGN, BTNL9, CAV1, CCN1, CD36, CDKN2B, CES1, CFD, CIDEC, CLEC11A, COL1A1, COL1A2, COL27A1, CRYAB, CTSC, DBI, DGAT2, DRC11, EIF1AY, ELN, FABP4, FHL1, FSCN1, G0S2, GCOM1, GPAM, HIF3A, IGDCC4, ITGBL1, KLHL31, LEP, LIFR, LIPA, LPL, LYVE1, MEGF6, MGST1, MMD, MXRA5, NQO1, NR4A1, NREP, PCK1, PDLIM3, PLIN4, PPP2R1B, RBP4, RBP7, RGS5, RIOX2, RUNX2, SCD, SERPINE2, SNED1, SORBS1, THRSP, THSD4, TNFAIP6, TNFRSF21, ZNF432

Column: pone.0056389.s002.doc-0-Unnamed_1
Caption: both groups. Additional clinical characteristics are summarized in Table 1 and (for individual patients) **Tables S2a and S2b**  Genes differentially expressed in EPS tissue vs. PD tissue. A. The 50 gene products most highly upregulated in EPS tissue as compared to PD tissue. B. All gene products downregulated with corrected FC>2.0 in EPS tissue compared to PD tissue.(DOC)  Click here for additional data file
Genes (51): ADAM33, AIF1, APLP2, ARHGDIB, ARRB2, BLTP1, C1QB, C3AR1, CALU, CCR1, CD14, CD163, CD74, COL6A1, CTSB, CYBB, EIF4A1, FCGR2A, FCGR2C, FN1, GPRASP1, HEG1, HLA-DPA1, HLA-DQB1, HLA-DRA, HOXD4, HSPA6, ISYNA1, ITGB2, KDELR1, LAPTM5, LCP1, LOXL2, LYZ, MACF1, MAP1LC3C, MNDA, MS4A4A, MS4A6A, MSR1, NRP2, OSBPL8, PRKCI, PTPRC, PXDN, SCAMP2, SSR4, SULF1, TMED4, TNFRSF11B, UXT
